Paper: PMC6627782
Source: Rummagene, which extracts columns of genes from supplementary tables. Genes are given as human symbols even where the study used another organism, and not in the table's order.

Column: cells-08-00629.nxml--Protein_Name
Caption: cleavage and consequent activation of Caspase-3 (CASP3) (D175) was also positively correlated with age (**Table 1**)  Pearson’s correlation coefficients between age and the activity patterns of signaling proteins in human spermatozoaTP53BADMAPK 11/12/13/14MTORAKT1S1HSPB1AKTCASP3GSK3BMAPK8RPS6RPS6KB1
Genes (11): HSPB1 CASP3 TP53 GSK3B BAD MTOR AKT1 RPS6 RPS6KB1 AKT1S1 MAPK8
